Paper: PMC9309433 (part 3 of 3)
Gene lists read by software from the paper's tables and supplementary files (Rummagene). Names were converted to human gene symbols, whatever the organism studied; row order is not kept.

Column: Table1.XLSX-GO_Cell_Cycle-Gene_2; Table1.XLSX-GO_Cell_Cycle-Cell_Cycle_Regulator; Table1.XLSX-GO_Cell_Cycle-Cell_Cycle_Gene; Table1.XLSX-GO_Cell_Cycle-Cell_Cycle_Gene_1
Caption: Click here for additional data file
Genes (333): ACTB, ACTR1A, ACVR1, ADAM10, AJUBA, AKAP8, ANKRD53, ANLN, ANPEP, ANXA1, APAF1, APC, APEX1, APOBEC3B, ARF1, ARHGEF2, ARID3A, ASNS, ASS1, AUNIP, AURKA, AVPI1, AXL, BCCIP, BEX2, BLM, BLTP1, BMAL1, BMP2, BMP4, BRCA1, BRSK1, BTG2, CALM1, CALM2, CASP8AP2, CBX3, CCL2, CCNA2, CCNB1, CCND3, CCNE2, CCNG1, CCSAP, CD2AP, CDC14A, CDC42, CDCA2, CDK1, CDK20, CDK5RAP3, CDKN1B, CDKN2B, CDKN2C, CDKN3, CEBPA, CENPF, CENPQ, CENPS, CEP55, CEP70, CEP76, CETN2, CHD3, CHMP1B, CHMP6, CKS2, CLTCL1, CNOT7, CNPPD1, CREBL2, CSNK2A2, CTDSPL, CUL3, CUL5, DBF4, DDIT3, DDX3X, DLG1, DLGAP5, DNA2, DOC2A, DUSP1, DYNLL1, E2F1, E2F2, EGFR, EGR1, EIF4E, EIF4EBP1, EIF4G2, ERCC6, ERN1, EVI5, F11R, FBXL15, FERMT1, FHL1, FOSL1, FOXC1, FUZ, GADD45A, GEN1, GIPC1, GJC2, GLI1, GLI2, GNAI2, GPER1, GPNMB, GPR3, GTSE1, HAUS4, HDAC8, HEXIM1, HIPK2, HMG20B, HMGA2, HMGN5, HSP90AA1, HSP90AB1, HSPA1A, HSPA1B, HSPA2, HSPA5, HSPA8, HYAL1, ID2, IDH1, IK, INCENP, ISG20, ITGB3, ITGB3BP, JUN, KCNH5, KCTD11, KIAA1614, KIF14, KIF20A, KIF20B, KIF23, KLF4, KLHL13, KNL1, KNTC1, KPNA2, KRT17, LAMP3, LAMTOR1, LAMTOR5, LDLR, LGR4, LIF, LIG4, LIN9, LMNA, LRP5, LSM10, MAD2L1, MAEA, MAP3K8, MAPK15, MAPK4, MAPRE3, MKI67, MLXIPL, MN1, MNS1, MRE11, MRNIP, MSX1, MVB12B, MYBL2, NCAPH, NEDD9, NEK2, NEK7, NES, NGFR, NNT, NR1D1, NUMA1, NUP210, NUP98, NUPR1, NUSAP1, OAS3, OASL, ORC3, PAM, PARD6A, PARP3, PBK, PBRM1, PBX1, PCNA, PDE3A, PDGFA, PDGFB, PDGFRB, PER2, PHB1, PHLDA1, PIAS1, PIM1, PIM2, PIWIL3, PKD2, PKMYT1, PLD6, PLEKHA1, PLK3, PLK4, PML, POLA2, POLD4, PPME1, PPP1R10, PPP1R15A, PPP2CA, PPP2R1A, PRKAB1, PRKAR1B, PSMA2, PSMA3, PSMA4, PSMB1, PSMB2, PSMC1, PSMC3IP, PSMC6, PSMD1, PSMD10, PTEN, PTK6, PTPN11, PTPN3, PTTG1, PTX3, RAB11A, RAB1A, RAB3A, RAB3B, RAE1, RARA, RASSF1, RASSF2, RB1, RBL2, RBM14, RBM38, RBX1, RECQL5, RFC2, RGS14, RGS2, RHOB, RPA3, RPL24, RPS27L, RPS6KA2, RPS6KA3, RRAGA, RUNX3, SACK1D, SENP2, SEPTIN1, SEPTIN7, SFPQ, SGSM3, SH3GL1, SH3GL2, SIK1, SKA2, SKP1, SKP2, SLC2A8, SLF1, SNCA, SND1, SNX3, SPAG5, SPINK5, SPIRE2, SPRY2, SRC, SRSF5, STAT5B, STMN1, STON1, STXBP4, SUSD2, SYF2, SYT12, TARDBP, TBX3, TIMP4, TMEM14B, TMEM79, TMEM8B, TNFAIP3, TOP2B, TOP3A, TP53I13, TPPP, TPX2, TRIM34, TRIM39, TRIM5, TRIM62, TRIM68, TRIML2, TSPYL2, TTK, TUBB, TUBB3, TUBB4A, TUBB4B, TXNIP, UBB, UHMK1, USH1C, USP2, USP9X, VCP, WDR6, WNT10B, WWP1, XRCC3, YWHAE, ZFYVE19, ZNF703

Column: Table1.XLSX-GO_EMT-Gene
Caption: Click here for additional data file
Genes (166): ACVR1, ADAM15, ADIPOR1, AKNA, ALX1, AMELX, AXIN2, BAMBI, BASP1, BCL2, BCL9L, BMP2, BMP4, BMP5, BMP7, CITED1, CLASP1, CLASP2, COL1A1, CRB2, CTNNB1, CUL7, DAB2, DAB2IP, DACT3, DAG1, DDX17, DDX5, DLG5, EFNA1, ELL3, ENG, EOMES, EPB41L5, EPHA3, EZH2, FERMT2, FGF10, FGF8, FGFR1, FGFR2, FLNA, FOXA1, FOXA2, FOXC1, FOXF2, FUZ, FZD7, GATA3, GATA5, GCNT2, GDNF, GLIPR2, GREM1, GSC, GSK3B, HAS2, HDAC2, HEY1, HEY2, HEYL, HGF, HIF1A, HMGA2, HNRNPAB, HPN, IL17RD, IL1B, IL6, ISL1, JAG1, KBTBD8, KLHL12, LDLRAD4, LEF1, LIF, LOXL2, LOXL3, LRP6, MAD2L2, MCRIP1, MDK, MSX1, MTOR, MYC, NKX2-1, NOG, NOLC1, NOTCH1, NOTCH4, OLFM1, OVOL2, PAX2, PAX8, PBLD, PDCD4, PDCD6, PDPN, PEF1, PELO, PHLDB1, PHLDB2, POFUT2, PPP2CA, PTEN, RBPJ, RFLNB, RGCC, RTN4, S100A4, SACK1D, SALL1, SDCBP, SDHAF2, SEMA3C, SERPINB3, SFRP1, SFRP2, SHH, SIX2, SMAD2, SMAD3, SMAD4, SMAD7, SMO, SNAI1, SNAI2, SOX9, SPRED1, SPRED2, SPRED3, SPRY1, SPRY2, STAT1, STRAP, TASOR, TBX5, TCF15, TCF7L2, TCOF1, TGFB1, TGFB1I1, TGFB2, TGFB3, TGFBR1, TGFBR2, TGFBR3, TGFBR3L, TIAM1, TMEM100, TRIM28, TRIM62, TWIST1, USF3, VASN, WNT11, WNT16, WNT2, WNT4, WNT5A, WNT8A, WNT9B, WT1, WWTR1, ZNF703, ZNF750

Column: Table1.XLSX-GO_EMT-Gene_2; Table1.XLSX-GO_EMT-EMT_match; Table1.XLSX-GO_EMT-EMT_Gene; Table1.XLSX-GO_EMT-EMT_Gene_1
Caption: Click here for additional data file
Genes (28): ACVR1, AKNA, BMP2, BMP4, DDX17, DDX5, EFNA1, FOXC1, FOXF2, FUZ, GCNT2, HMGA2, JAG1, LIF, LOXL3, MCRIP1, MSX1, OLFM1, PPP2CA, PTEN, SACK1D, SEMA3C, SPRED3, SPRY2, TGFBR3, TGFBR3L, TRIM62, ZNF703

Column: Table1.XLSX-GO_Apoptosis-Gene
Caption: Click here for additional data file
Genes (111): AATF, ACIN1, ACVR1C, AEN, AIFM1, AIFM2, AIFM3, AKT1, API5, AREL1, BAX, BBC3, BCL2, BCL2L1, BCL2L14, BFAR, BIRC2, BIRC3, BIRC5, BIRC7, BLCAP, BNIP1, BOK, CAAP1, CAPN10, CASP1, CASP10, CASP12, CASP14, CASP2, CASP3, CASP4, CASP5, CASP6, CASP7, CASP8, CASP9, CCAR1, CCAR2, CDK5RAP3, CECR2, CFLAR, CIDEA, CIDEB, CIDEC, COLEC11, CSRNP1, CSRNP2, CSRNP3, DDIAS, DEDD2, DFFA, DFFB, DICER1, DLC1, DNASE1L3, DNASE2, DNASE2B, DNM1L, ELAPOR1, ELAPOR2, ENDOG, ERN2, EXOG, FAP, FOXL2, FZD3, GCG, GPER1, HMGB1, HMGB2, HRK, HTRA2, KPNA1, KPNB1, MADD, MOAP1, NAIF1, PAK2, PAWR, PDCD10, PERP, PLSCR1, PPP1R13B, PTGIS, PYCARD, RFFL, RFPL1, RNF34, RPS3, SHARPIN, SIRT2, SIVA1, SPATA3, STK24, STPG1, TAOK1, TOP2A, TP53, TP53AIP1, TP53BP2, TRIAP1, TRPC5, XIAP, XKR4, XKR5, XKR6, XKR7, XKR8, XKR9, ZC3H12A

Column: Table1.XLSX-GO_Apoptosis-Gene_2; Table1.XLSX-GO_Apoptosis-Apoptosis_Match; Table1.XLSX-GO_Apoptosis-Apoptosis_Gene; Table1.XLSX-GO_Apoptosis-Apoptosis_Gene_1
Caption: Click here for additional data file
Genes (16): ACIN1, AEN, AREL1, BNIP1, CAPN10, CASP4, CASP9, CDK5RAP3, CIDEC, CSRNP1, DICER1, DNASE2, GPER1, HRK, MOAP1, STPG1

Column: Table1.XLSX-GO_Mitochondrial-Gene
Caption: Click here for additional data file
Genes (1314): AADAT, AAMP, AARS2, AASS, ABAT, ABCB10, ABCB6, ABCB7, ABCB8, ABCD1, ABCE1, ABCG2, ABHD10, ABHD6, ABL1, ABLIM3, ACAA2, ACACA, ACACB, ACAD10, ACAD11, ACAD8, ACAD9, ACADL, ACADM, ACADS, ACADSB, ACADVL, ACAT1, ACO2, ACOT11, ACOT2, ACOT9, ACP6, ACSF2, ACSF3, ACSL1, ACSL3, ACSL4, ACSL5, ACSL6, ACSM1, ACSM2A, ACSM2B, ACSM3, ACSM4, ACSM5, ACSM6, ACSS1, ACSS2, ACSS3, ADAP2, ADCK1, ADHFE1, ADORA2A, ADPRS, AFG1L, AFG3L2, AGK, AGMAT, AGPAT4, AGPAT5, AGXT, AGXT2, AIFM1, AIFM2, AIFM3, AIP, AK2, AK3, AK4, AKAP1, AKAP10, AKR1B15, AKT1, AKT2, AKT3, ALAS1, ALAS2, ALDH18A1, ALDH1B1, ALDH1L2, ALDH2, ALDH4A1, ALDH5A1, ALDH6A1, ALDH7A1, ALKBH1, ALKBH7, ALOX12, AMBRA1, AMT, ANTKMT, ANXA1, ANXA6, AP3B1, APOO, APOOL, AQP8, ARG1, ARG2, ARIH2, ARL2, ARL2BP, ARL6IP5, ARMC1, ARMCX1, ARMCX2, ARMCX3, ARMCX6, ARRB2, ASPNAT, ASS1, ATAD3A, ATAD3B, ATCAY, ATF2, ATG13, ATG14, ATG3, ATG4D, ATG7, ATP23, ATP2A1, ATP5F1A, ATP5F1B, ATP5F1C, ATP5F1D, ATP5F1E, ATP5IF1, ATP5MC1, ATP5MC2, ATP5MC3, ATP5ME, ATP5MF, ATP5MG, ATP5MGL, ATP5MJ, ATP5MK, ATP5PB, ATP5PD, ATP5PF, ATP5PO, ATPAF1, ATPAF2, ATPSCKMT, ATXN3, AUH, AURKAIP1, AVP, BAD, BAG3, BAG4, BAK1, BAP1, BAX, BBC3, BCAP31, BCAT2, BCKDHA, BCKDHB, BCKDK, BCL2, BCL2A1, BCL2L1, BCL2L10, BCL2L11, BCL2L13, BCL2L2, BCO2, BCS1L, BDH1, BECN1, BHLHA15, BID, BIK, BLOC1S1, BLOC1S2, BMF, BNIP1, BNIP3, BNIP3L, BOK, BPHL, BRI3BP, BTD, C10orf67, C11orf65, C15orf62, C19orf12, C1QBP, CA5A, CA5B, CABS1, CALM1, CALM3, CAMK2A, CAPN2, CARD19, CARS2, CASP1, CASP8, CASQ1, CAT, CBR4, CCAR2, CCDC51, CCDC90B, CCK, CCN6, CCNB1, CDC25C, CDC37, CDK1, CDK5RAP1, CDS2, CEBPZOS, CEP89, CHCHD1, CHCHD10, CHCHD2, CHCHD3, CHCHD4, CHCHD5, CHCHD6, CHCHD7, CHDH, CHPF, CIAPIN1, CIBAR1, CIDEA, CIDEB, CISD1, CISD2, CISD3, CKMT1A, CKMT2, CLIC1, CLN8, CLPB, CLPP, CLPX, CLYBL, CMC1, CMC2, CMC4, CMPK2, CNP, CNR1, COA1, COA3, COA4, COA5, COA6, COA7, COA8, COASY, COQ10A, COQ10B, COQ2, COQ3, COQ4, COQ5, COQ6, COQ7, COQ8A, COQ8B, COQ9, COX10, COX11, COX14, COX15, COX16, COX17, COX18, COX19, COX20, COX4I1, COX4I2, COX5A, COX5B, COX6A1, COX6A2, COX6B1, COX6B2, COX6C, COX7A1, COX7A2, COX7A2L, COX7B, COX7B2, COX7C, COX8A, COX8C, COXFA4, COXFA4L2, COXFA4L3, CPOX, CPS1, CPT1A, CPT1B, CPT1C, CPT2, CRAT, CREB1, CRLS1, CS, CSKMT, CSNK2A2, CTNS, CYB5A, CYB5B, CYB5R3, CYC1, CYCS, CYP11A1, CYP11B1, CYP11B2, CYP1A1, CYP24A1, CYP27A1, CYP27B1, CYP2E1, CYP2U1, CYRIB, D2HGDH, DAO, DAP3, DARS2, DBT, DCN, DDHD1, DDHD2, DDX28, DECR1, DEGS1, DELE1, DGLUCY, DGUOK, DHFR2, DHODH, DHRS13, DHRS2, DHTKD1, DHX30, DIABLO, DIMT1, DISC1, DLAT, DLD, DLST, DMAC1, DMAC2, DMAC2L, DMGDH, DMPK, DNA2, DNAJA3, DNAJC11, DNAJC15, DNAJC19, DNAJC30, DNLZ, DNM1, DNM1L, DNM2, DNM3, DTYMK, DUSP18, DUSP21, DUT, DYNLT1, E2F1, EARS2, ECH1, ECHDC2, ECHDC3, ECHS1, ECI1, ECSIT, EFHD1, ELAC2, ENDOG, ENOSF1, EPHA4, ERAL1, ERBB4, ETFA, ETFB, ETFBKMT, ETFDH, ETHE1, ETNPPL, EXD2, EXOG, EYA2, FAHD1, FAM162A, FARS2, FASTK, FASTKD1, FASTKD2, FASTKD3, FASTKD4, FASTKD5, FATE1, FBXL4, FBXO7, FBXW7, FDX1, FDX2, FDXR, FECH, FGR, FH, FIS1, FKBP10, FKBP8, FLAD1, FLVCR1, FMC1, FOXO3, FOXRED1, FPGS, FTMT, FUNDC1, FUNDC2, FXN, FZD5, FZD9, GADD45GIP1, GARS1, GATB, GATC, GATD3, GATM, GBA1, GCAT, GCDH, GCLM, GCSH, GDAP1, GFER, GFM1, GFM2, GGCT, GHITM, GJA1, GK, GK2, GK3, GLDC, GLRX2, GLRX5, GLS, GLS2, GLUD1, GLUD2, GLYAT, GNPAT, GOLPH3, GOT1, GOT2, GPAM, GPAT2, GPD2, GPER1, GPS2, GPT2, GPX1, GRAMD4, GRPEL1, GRPEL2, GRSF1, GSK3A, GSK3B, GSR, GSTK1, GSTZ1, GTPBP3, GUF1, GZMB, HADH, HADHA, HADHB, HAGH, HARS1, HARS2, HAX1, HCCS, HDAC6, HEBP2, HGF, HIBADH, HIBCH, HIGD1A, HIGD1B, HIGD1C, HIGD2A, HIGD2B, HINT2, HIP1R, HK1, HK2, HKDC1, HMGCL, HMGCS2, HOGA1, HPS4, HRK, HSD17B10, HSD17B8, HSD3B1, HSD3B2, HSP90AA1, HSPA1A, HSPA1L, HSPA4, HSPA9, HSPD1, HSPE1, HTD2, HTRA2, HUWE1, HYKK, IARS2, IBA57, IDH2, IDH3A, IDH3B, IDH3G, IFI27, IFI27L2, IFI6, IFIT2, IGF1, IKBKE, IMMP1L, IMMP2L, IMMT, INF2, ISCA1, ISCA2, ISCU, IVD, JUN, KARS1, KDR, KGD4, KIFBP, KMO, L2HGDH, LACTB, LACTB2, LARS2, LDHAL6B, LDHD, LEPROT, LETM1, LETM2, LETMD1, LGALS3, LIAS, LIG3, LIPT1, LIPT2, LMAN1, LOC102724023, LONP1, LPIN1, LRPPRC, LRRC59, LRRK2, LYN, LYRM4, LYRM7, MAIP1, MALSU1, MAOA, MAOB, MAPK8, MAPK8IP1, MAPT, MARCHF5, MARS2, MAVS, MCAT, MCCC1, MCCC2, MCCD1, MCEE, MCL1, MCU, MCUB, MCUR1, MDH2, ME2, ME3, MECR, MEF2A, METAP1D, METTL15, METTL17, METTL4, MFF, MFN1, MFN2, MGARP, MGME1, MGST1, MICALL2, MICOS10, MICOS13, MICU1, MICU2, MICU3, MID1IP1, MIEF1, MIEF2, MIGA1, MIGA2, MIMS2, MIPEP, MLLT11, MLXIP, MLYCD, MMAA, MMAB, MMP9, MMUT, MOAP1, MPC1, MPC1L, MPC2, MPG, MPST, MPV17, MPV17L, MPV17L2, MRE11, MRM1, MRM2, MRM3, MRPL1, MRPL10, MRPL11, MRPL12, MRPL13, MRPL14, MRPL15, MRPL16, MRPL17, MRPL18, MRPL19, MRPL2, MRPL20, MRPL21, MRPL22, MRPL23, MRPL24, MRPL27, MRPL28, MRPL3, MRPL30, MRPL32, MRPL33, MRPL34, MRPL35, MRPL36, MRPL37, MRPL38, MRPL39, MRPL4, MRPL40, MRPL41, MRPL42, MRPL43, MRPL44, MRPL45, MRPL46, MRPL47, MRPL48, MRPL49, MRPL50, MRPL51, MRPL52, MRPL53, MRPL54, MRPL55, MRPL57, MRPL58, MRPL9, MRPS10, MRPS11, MRPS12, MRPS14, MRPS15, MRPS16, MRPS17, MRPS18A, MRPS18B, MRPS18C, MRPS2, MRPS21, MRPS22, MRPS23, MRPS24, MRPS25, MRPS26, MRPS27, MRPS28, MRPS30, MRPS31, MRPS33, MRPS34, MRPS35, MRPS5, MRPS6, MRPS7, MRPS9, MRRF, MRS2, MSRA, MSRB2, MSS51, MSTO1, MT-ATP6, MT-ATP8, MT-CO1, MT-CO2, MT-CO3, MT-CYB, MT-ND1, MT-ND2, MT-ND3, MT-ND4, MT-ND4L, MT-ND5, MT-ND6, MTARC1, MTARC2, MTCH1, MTCH2, MTERF1, MTERF2, MTERF3, MTERF4, MTFMT, MTFP1, MTFR1, MTFR1L, MTFR2, MTG1, MTG2, MTHFD1L, MTHFD2, MTHFD2L, MTHFS, MTIF2, MTIF3, MTLN, MTO1, MTOR, MTPAP, MTRES1, MTRF1, MTRF1L, MTRFR, MTX1, MTX2, MTX3, MUL1, MX1, MX2, MYG1, MYO19, MYOC, NADK2, NAGS, NAIF1, NARS2, NAXD, NAXE, NBR1, NDUFA1, NDUFA10, NDUFA11, NDUFA12, NDUFA13, NDUFA2, NDUFA3, NDUFA5, NDUFA6, NDUFA7, NDUFA8, NDUFA9, NDUFAB1, NDUFAF1, NDUFAF2, NDUFAF3, NDUFAF4, NDUFAF5, NDUFAF6, NDUFAF7, NDUFAF8, NDUFB1, NDUFB10, NDUFB11, NDUFB2, NDUFB3, NDUFB4, NDUFB5, NDUFB6, NDUFB7, NDUFB8, NDUFB9, NDUFC1, NDUFC2, NDUFC2-KCTD14, NDUFS1, NDUFS2, NDUFS3, NDUFS4, NDUFS5, NDUFS6, NDUFS7, NDUFS8, NDUFV1, NDUFV2, NDUFV3, NEU4, NFS1, NFU1, NGRN, NIPSNAP2, NLN, NLRX1, NME1, NME2, NME4, NMNAT3, NMT1, NNT, NOA1, NOL3, NPEPPS, NR3C1, NRGN, NRP1, NSUN3, NSUN4, NT5M, NUBPL, NUDT1, NUDT13, NUDT2, NUDT9, OAT, OGDH, OGDHL, OGT, OMA1, OPA1, OPRD1, OPTN, OSGEPL1, OTC, OXA1L, OXCT1, OXCT2, OXSM, PABPC5, PAM16, PANK2, PARG, PARK7, PARL, PARP1, PARS2, PC, PCCA, PCCB, PCK2, PDCD5, PDE12, PDE2A, PDF, PDHA1, PDHA2, PDHB, PDHX, PDK1, PDK2, PDK3, PDK4, PDP1, PDP2, PDPR, PDSS1, PDSS2, PDZD8, PEMT, PET100, PET117, PGAM5, PGR, PGRMC1, PGS1, PHB1, PHB2, PHYKPL, PI4KB, PID1, PIF1, PIGBOS1, PIN4, PINK1, PIP5KL1, PISD, PITRM1, PLA2G2A, PLA2G4A, PLA2G4B, PLA2G4C, PLAUR, PLD6, PLEKHN1, PLN, PLSCR3, PMAIP1, PMPCA, PMPCB, PNPLA8, PNPT1, POLDIP2, POLG, POLG2, POLRMT, PPA2, PPARGC1A, PPARGC1B, PPIF, PPM1K, PPOX, PPP1CC, PPP1R13B, PPP1R15A, PPP2CB, PPP2R2B, PPP2R3C, PPP3CC, PPP3R1, PPTC7, PRDX3, PRDX5, PRELID1, PRELID2, PRELID3A, PRELID3B, PRIMPOL, PRKAA1, PRKAA2, PRKAB2, PRKAG2, PRKCA, PRKN, PRODH, PRODH2, PRORP, PSEN1, PSEN2, PSMD10, PTCD1, PTCD2, PTCD3, PTPMT1, PTPN1, PTRH2, PUS1, PYCARD, PYCR1, PYCR2, PYROXD2, PYURF, QARS1, QRSL1, QTRT1, QTRT2, RAB11FIP5, RAB32, RAB5IF, RAC2, RACK1, RAD51, RAF1, RAP1GDS1, RARS2, RBFA, RCC1L, RDH13, REEP1, REXO2, RHBDD1, RHOT1, RHOT2, RHOU, RIDA, RMDN3, RMND1, RNASEL, RNASET2, RNF122, RNF144B, RNF185, RNF31, RNF5, ROMO1, RPP14, RPS27A, RPS3, RPS6KB1, RPUSD1, RPUSD2, RPUSD3, RPUSD4, RSAD1, RSAD2, RSPH9, RTL10, RTN4IP1, SAE1, SAMM50, SARDH, SARM1, SARS2, SCO1, SCO2, SDHA, SDHAF1, SDHAF2, SDHAF3, SDHAF4, SDHB, SDHC, SDHD, SDS, SDSL, SELENOO, SEPTIN4, SESN2, SFN, SFXN1, SFXN2, SFXN3, SFXN4, SFXN5, SH3GLB1, SHC1, SHMT2, SIAH3, SIRT3, SIRT4, SIRT5, SLC11A2, SLC25A1, SLC25A10, SLC25A11, SLC25A12, SLC25A13, SLC25A14, SLC25A15, SLC25A16, SLC25A18, SLC25A19, SLC25A2, SLC25A20, SLC25A21, SLC25A22, SLC25A23, SLC25A24, SLC25A25, SLC25A26, SLC25A27, SLC25A28, SLC25A29, SLC25A3, SLC25A30, SLC25A31, SLC25A32, SLC25A33, SLC25A34, SLC25A35, SLC25A36, SLC25A37, SLC25A38, SLC25A39, SLC25A4, SLC25A40, SLC25A41, SLC25A42, SLC25A43, SLC25A44, SLC25A45, SLC25A46, SLC25A47, SLC25A48, SLC25A5, SLC25A51, SLC25A52, SLC25A53, SLC25A6, SLC27A1, SLC27A3, SLC35F6, SLC39A8, SLC44A1, SLC8A3, SLC8B1, SLC9A1, SLC9B2, SLIRP, SMCP, SMDT1, SMIM20, SNCA, SNN, SNPH, SOD1, SOD2, SORD, SOX10, SPART, SPATA18, SPATA19, SPG7, SPHK2, SPIRE1, SPNS1, SQOR, SQSTM1, SRC, SREBF1, SREBF2, SSBP1, STAR, STARD13, STARD3, STARD7, STAT2, STING1, STMP1, STOML2, STOX1, STPG1, STYXL1, SUCLA2, SUCLG1, SUCLG2, SUOX, SUPV3L1, SURF1, SYNJ2BP, TACO1, TAMM41, TARS2, TCAIM, TCL1A, TDRD7, TEFM, TERT, TFAM, TFB1M, TFB2M, TFDP1, TFDP2, TFRC, TGM2, THEM4, THEM5, THG1L, THOP1, THRSP, TIGAR, TIMM10, TIMM10B, TIMM13, TIMM17A, TIMM17B, TIMM21, TIMM22, TIMM23, TIMM23B, TIMM29, TIMM44, TIMM50, TIMM8A, TIMM8B, TIMM9, TIMMDC1, TK2, TMBIM6, TMEM102, TMEM11, TMEM126A, TMEM126B, TMEM135, TMEM14A, TMEM14B, TMEM14C, TMEM177, TMEM65, TMEM70, TMLHE, TMX2, TNFSF10, TOMM20, TOMM20L, TOMM22, TOMM34, TOMM40, TOMM40L, TOMM5, TOMM6, TOMM7, TOMM70, TOP1MT, TOP3A, TP53, TP53AIP1, TP53BP2, TP63, TP73, TRAF3IP3, TRAK1, TRAP1, TRIAP1, TRIM14, TRIT1, TRMT10A, TRMT10B, TRMT10C, TRMT5, TRMT61B, TRMU, TRNT1, TRUB2, TSFM, TSPO, TST, TTC19, TUFM, TUSC2, TWNK, TXN2, TXNIP, TXNRD2, TYMP, TYMS, UBA52, UBB, UBC, UBE2D3, UBE2J2, UBE2L3, UBIAD1, UBL4B, UBL5, UCP1, UCP2, UCP3, ULK1, UQCC1, UQCC2, UQCC3, UQCC6, UQCR10, UQCR11, UQCRB, UQCRC1, UQCRC2, UQCRFS1, UQCRH, UQCRHL, UQCRQ, USP30, USP36, VAMP1, VARS2, VAT1, VCP, VDAC1, VDAC2, VDAC3, VPS11, VPS13A, VPS13C, VPS35, VRK2, WARS2, WASF1, WDR35, WDR93, YARS2, YME1L1, YRDC, YWHAB, YWHAE, YWHAG, YWHAH, YWHAQ, YWHAZ, ZDHHC6, ZDHHC8, ZNF205

Column: Table1.XLSX-GO_Mitochondrial-Gene_2; Table1.XLSX-GO_Mitochondrial-Mitochondrial_match; Table1.XLSX-GO_Mitochondrial-Mitochondrial_match_1; Table1.XLSX-GO_Mitochondrial-Mitochondrial_match_2
Caption: Click here for additional data file
Genes (182): AASS, ABCE1, ACAA2, ACAD11, ACSF2, ACSF3, ACSL3, ADCK1, ANXA1, ARL6IP5, ARMC1, ARMCX2, ASS1, ATAD3A, ATP5F1E, ATP5MC1, ATP5MC3, ATP5MF, ATP5MK, ATP5PF, BAG3, BNIP1, BNIP3, CALM1, CCNB1, CDK1, CHDH, CISD1, COX16, COX19, COX6B1, COX7A2, COX7B, COXFA4, CSNK2A2, CYCS, CYP11A1, D2HGDH, DCN, DEGS1, DHRS13, DHRS2, DNA2, DNLZ, E2F1, ETNPPL, FASTKD1, FASTKD5, FKBP10, FLVCR1, FMC1, FUNDC2, GLS, GOT1, GPER1, GPT2, GRPEL2, HAGH, HINT2, HMGCL, HPS4, HRK, HSD17B8, HSP90AA1, HSPA1A, HSPD1, HSPE1, HTD2, IFIT2, IKBKE, JUN, KGD4, LIAS, LRRC59, MAPT, MCU, MGST1, MID1IP1, MOAP1, MPC1, MRE11, MRM1, MRPL13, MRPL16, MRPL42, MRPL44, MRPL47, MRPL50, MRPS14, MRPS22, MRPS28, MTERF1, MTHFD2, NAGS, NAXD, NDUFA12, NDUFA2, NDUFA5, NDUFA8, NDUFAF2, NDUFB3, NDUFB4, NDUFS4, NDUFS5, NDUFV2, NEU4, NIPSNAP2, NNT, NT5M, OAT, OXCT2, PCK2, PDHB, PDK3, PDK4, PDSS1, PET100, PGRMC1, PHB1, PHYKPL, PID1, PIN4, PIP5KL1, PLA2G4A, PLD6, PMAIP1, PPOX, PPP1R15A, PRDX3, PRELID3A, PSEN2, PSMD10, PTRH2, RAB32, REEP1, REXO2, RHOT1, RMDN3, SDHC, SDSL, SESN2, SHMT2, SLC25A11, SLC25A12, SLC25A25, SLC25A4, SLC25A44, SLC25A45, SLC9B2, SLIRP, SNCA, SOD1, SRC, STPG1, STYXL1, SUOX, SURF1, TFB2M, TIMM17A, TIMM21, TIMM23B, TIMM9, TK2, TMBIM6, TMEM102, TMEM126A, TMEM135, TMEM14A, TMEM14B, TOP3A, TRMT10A, TRMT10B, TRMT10C, TRUB2, TXNIP, UBB, UQCRB, USP30, USP36, VCP, VPS13A, YWHAE
